Paper: PMC1664575
Gene lists read by software from the paper's tables and supplementary files (Rummagene). Names were converted to human gene symbols, whatever the organism studied; row order is not kept.

Column: 1471-2164-7-294.nxml--Gene
Caption: human and giant panda has been established on the basis of comparative painting studies [1**3**]  Chromosomal locations of ten genes in giant panda and of the homologous genes in humanAGXTGHRFSHRSOX14IRBPTTRBDNFNT-4LHZFX1
Genes (8): AGXT, BDNF, FSHR, GHR, NTF4, PLOD1, SOX14, TTR
